Gene lists read by software from the paper's tables and supplementary files (Rummagene). Names were converted to human gene symbols, whatever the organism studied; row order is not kept.

Genes (5): CSF3R G6PC3 TCIRG1 JAGN1 HAX1
Column: 13223_2023_Article_804.nxml--Mutated_gene
Caption: a novel homozygous frameshift mutation in G6PC3 in the position 194 of the protein (c.**5**)  Panel sequencing resultsHomozygous variants from PID and HM PanelG6PC3Heterozygous variants from PID and HM panelPIEZO1HK1FCGR3AEDAR

Genes (5): G6PC3 HK1 FCGR3A PIEZO1 EDAR
Column: 13223_2023_Article_804.nxml--Gene_name

Paper: PMC10257254
